Source: Rummagene, which extracts columns of genes from supplementary tables. Genes are given as human symbols even where the study used another organism, and not in the table's order.

Genes (25): NLRP3, CCL5, IL18, IL13, MMP7, CXCL9, IL1B, MMP8, TNF, IL6, CXCL10, VEGFD, IL4, PGF, MMP3, VASH2, MIF, IL7, IL1RN, CCL2, IL9, IL17A, CXCL12, CCN2, IL2
Column: joph2021-9947250.nxml--Cytokine

Paper: PMC8294982
